Paper: PMC8446600
Gene lists read by software from the paper's tables and supplementary files (Rummagene). Names were converted to human gene symbols, whatever the organism studied; row order is not kept.

Column: Table_2.docx-0-Gene
Caption: was performed as previously described (Herman et al., 1996). MSP primers were listed in **Supplementary Table 2**  Primers used for methylation analysis  Click here for additional data file
Genes (18): MLH1, TMEM176A, DACT2, RUNX3, TIMP3, MGMT, SOX17, DIRAS1, BCL6B, GPX3, RARB, CDH1, GTF3A, GATA4, WIF1, CDX2, RASSF1, DAPK1
